Paper: PMC11334333
Source: Rummagene, which extracts columns of genes from supplementary tables. Genes are given as human symbols even where the study used another organism, and not in the table's order.

Column: JCB_202311137_TableS1.xlsx-Enriched_Proteins-Protein
Genes (615): ITPA, ECD, RIC8A, ABCF1, SRRM2, EMC2, RRM1, HBB, UCK2, CARM1, DCPH1, DDX47, ESYT1, AMPD2, EEF1D, DCP1B, THOC2, NUP58, SRP68, IKBKG, CCDC6, RPP30, PATL1, RP2, RAB5B, TSNAX, PURA, CISD2, TACC3, BCCIP, RAB8A, GIT1, GFPT1, NCK1, SNX18, RAB14, RPN1, HSDL2, PKN2, MCCC1, ZPR1, RAB3D, NRDC, APLP2, KPNB1, ADD1, DLG1, CSDE1, UFL1, ESYT2, SYAP1, PRKDC, COPE, BAG4, DCTN2, GNAS, CRKL, STAM, DHX40, EIF3I, AAK1, CHAC2, TPM3, TBL2, STT3B, UFSP2, SPTBN1, COPB2, OSBP, SMARCB1, UPF1, SURF4, PSMD6, CPNE3, GLRX3, SRPRB, ABCC4, CSN3, KYAT3, ARL6IP5, CCP110, RIOK1, SMC3, LRCH3, LASP1, SIN3A, AIMP1, MTPAP, MIA2, ZW10, BRAT1, OBI1, SMAP2, ZYX, CIP2A, CD81, KLC1, HACD3, KRT85, TFRC, AP3B1, HUWE1, TTC1, RABL3, COPS4, ATG9A, MYH9, CDK9, CNOT3, SMC2, RAP2C, VRK1, SACM1L, TNPO3, KTN1, CEP85, NXF1, RBP2, GRB2, CSK, PABPC4, NUB1, PPM1G, PABPC1, PRMT1, NSUN2, XPO1, PHPT1, NUFIP2, OGA, DSG2, BAG2, PRDX6, NOP58, PCDH7, OTUD4, PDS5A, MCM4, PI4KB, STT3A, DHX36, EXOC4, SESN2, SUGP2, FMR1, SUMO1, ABCD3, PCCA, ACSL3, RBM15, UBAP2, ACACA, FOXK1, SAFB, QTRT2, GBF1, KRT82, TASOR, EEF1A1, RHOG, ANK3, MYO5B, UBE2O, UBE4A, CNOT9, CERS6, PPP1CA, PDCD11, WDR6, RO60, ALDH18A1, NOP56, FUS, MAVS, TNPO1, HLA-A, DOCK7, DNMT1, RBM25, CDK4, RAC1, PALS2, ALG5, PFDN5, RAI14, TCAF1, COIL, HMOX2, STX12, TXLNG, AMOT, COASY, TJP2, USP9X, IDE, ARL3, SCFD1, TOE1, PCM1, TRAF6, DDX1, ZNG1A, HAUS5, ARF6, PPP6R3, ODR4, POLR2B, MYG1, ANXA2, IPO9, COPS8, PANK4, ARCN1, KRT83, IPO4, NDC1, ACTC1, ECPAS, COQ8A, TMX1, MXRA7, ASCC2, HAX1, GNA11, SPART, RGS11, PKP1, PSMD4, IPO7, NUP54, PHF3, NUF2, NTPCR, MAP1B, RBBP4, HGS, RPTOR, ARF4, BOLA2, IPO8, MARK3, HLA-C, BEND3, PLIN3, BUB1B, MYO5A, DENR, CEPT1, CNNM4, TSFM, FHL1, MAP4, TPM4, DCTN1, AP3S1, CNN3, GIPC1, DRG1, IRAK1, NUMA1, CENPF, CKAP5, GPAT4, MTDH, TSC2, SCRIB, RAD21, AAAS, LMBR1, TMX3, VAPA, PGM3, ARPC3, HBS1L, IDH3B, KIF4A, OGFR, PAWR, LBR, TRAPPC14, CDC42, CDC45, NCDN, ERBIN, LSM1, SKIC3, AP1B1, NEK9, PPP1R12A, MCM7, MAP1A, SOAT1, NAA30, RPIA, FAS, VPS35, ACTN4, NAMPT, NSF, DBNL, UBL5, CLPX, IGBP1, FKBP4, KDM1A, PTH2, HIP1R, CDC27, IDI1, UBXN4, DHCR7, MCMBP, POLR2C, MYO1D, EPB41, BTAF1, NAT10, XPO7, FLOT2, TXLNA, GALK1, CHP1, WDR41, PCCB, MEAK7, FXR2, SF3B1, SCD, PGAM5, HNRNPF, CKAP2, CDK1, STAG2, FLNC, ABI2, TELO2, DIS3, NMD3, ATP6AP2, STX18, TAB1, PSMD3, CRK, COPB1, RAB5C, ASCC3, MGST1, CDV3, SMC1A, IDH3G, IRS4, C2CD5, BIRC6, GNL3, ELP3, KRT36, DPM1, FLII, RAN, DHX30, TECR, UBE3A, MPDZ, ATG3, CDK5, MTA2, CALU, HOOK1, NENF, WDR44, WNK1, EGFR, PI4KA, RRAS2, MYH14, TMED8, PPP2R1A, CTU2, VTA1, ACLY, WASF2, ACACB, FUBP3, ROCK1, LTV1, STAU1, ARL1, MYO6, UBA6, DERL1, TIPRL, CADM1, CUL1, LSG1, LUZP1, COPG2, RBBP7, ACTG1, STK26, CLINT1, ILKAP, ANXA7, ATXN10, KCTD5, UBR4, AP2B1, ANXA6, STX5, DCUN1D5, CNN2, TIMM50, KIF5B, PLK1, BCR, FKBP8, DDX18, VPS51, YIPF5, SLK, ELP1, SNX6, NFKB1, MYO1C, MYL6B, RCC2, NUBP2, NUP62, MPP2, ABCF2, RALA, MYH10, GSTM3, RAB7A, WDCP, EIF3A, DDX3X, SYNE2, WBP2, TRIP6, PEF1, CCNB1, LIMA1, NCLN, EDC3, ISYNA1, ITPK1, PLCG1, TXNRD1, AKAP9, FLNA, NUP43, ACBD3, PELO, RHOA, CCN6, SATB1, GLMN, NAV1, PDCD6, CKAP4, SLC25A10, EBP, CLCC1, RHEB, GPHN, LYN, CAND1, MT-CYB, RTRAF, KRT8, ANXA11, BCAR1, STAT1, TRIP12, AUP1, ENAH, GAK, ERAL1, RTN4, BAG3, KIF7, OTOF, SBDS, LRBA, STRN, PPP6R2, SLC30A7, NEMP1, SYNE1, NUP50, GLOD4, CAPZB, MYL6, PAIP1, XRN2, SMC4, UTRN, HMMR, GGA2, RIOK2, FLNB, SPAG9, ST7, DDX20, PYCR2, CMC2, BAZ1A, ATG4B, CEP97, PPME1, CENPE, STIM1, FANCI, CBL, SPAG5, PTPRF, NUBP1, EHD4, GCC2, SNX9, PCNT, TTK, VRK2, TMOD3, UBE2S, AP3D1, LIN7C, PCBP1, MSH2, TFB1M, KNL1, COPA, KIF2C, BCAT1, QSER1, SNX27, ARF1, RIF1, UMPS, AIMP2, ENSA, GNAI2, RPAP2, HELLS, ABCF3, ACOT7, STAT3, LARP1, SRPRA, GPSM1, P4HA1, EMD, TP53, TFG, U2SURP, PPP1R3A, KEAP1, EPS15, LIMD1, COPG1, DDX24, EGLN1, GCN1, NUMB, RIPK1, ADAR, REPS1, KRT35, MOV10, AP3M1, RFC3, MPRIP, FHOD1, TACC1, HCFC1, KIFBP, LEMD3, LAS1L, FBXO22, RRBP1, IPO5, TIGAR, NTMT1, TWF2, DDX6, LARP4, PDCD5, DFFA, MCCC2, SKP1, HPRT1, GNAI3, TUFM, REL, DIDO1, NUP93, SRPK1, CEP55, RAB35, DUT, G6PD, POLR1C, UFD1, ACTB, PLEC, EEF1B2, PPP5C, AHSA1, FXR1, NDRG3, WDR26, RUFY1, RPL14, AKAP1, STIM2

Column: JCB_202311137_TableS1.xlsx-All_2_Peptides-Unnamed_0
Genes (936): ILF3, IRS4, FANCI, DPM1, FUBP1, PRDX5, FYN, MAP1A, SMC3, MAP1S, RAB1B, SPART, RP2, RBMX, KPNB1, MYL6B, PA2G4, TOMM22, MOV10, RALA, SLC25A10, USO1, DHX15, TSC2, GSTP1, HNRNPK, TIPRL, ANXA2, RIOK2, DHX9, SURF4, GNA11, PSMF1, PRDX2, KRT83, ILK, CCNB1, PSMD7, NAA30, EIF3K, NAV1, RBP2, NENF, NTPCR, STAG2, HM13, OTUB1, NKRF, RHEB, PSMD3, OTUD4, RAP2C, DDB1, UQCRC1, HMOX2, FXR2, PALS2, LMNB1, PEBP1, CLPX, CHAC2, PRDX1, CDK1, RBM15, CPSF2, LDHB, TACC1, XRCC6, BAZ1A, CLCC1, MYG1, SNX6, NUP98, COIL, PLIN3, MCM7, KPRP, FLII, STK26, COQ8A, ATG4B, FUBP3, NUP58, EMC2, CNN3, OTOF, ADAR, CDK4, TAF1A, GALK1, PPM1G, DHX40, SPC25, MCM4, SYK, NSUN2, SASS6, GLRX3, GSK3A, ABCC4, HIP1R, SNX3, RPTOR, HARS1, KRT82, IGBP1, DDX17, RCN1, LSM3, NUFIP2, EMD, PTMA, COPG2, EIF3C, RAN, PCBP1, PGM3, MCCC1, NDRG3, MYO1C, WDR44, PDCD5, RAC1, NUDC, SPAG9, DDX21, LDHA, PYCR2, RBM17, TAB1, NUP88, BCAR1, EIF3I, SKP1, ARF1, DNMT1, CUL4B, DBNL, ATG9A, AIMP2, KCTD5, SNRPD2, DSG2, G3BP1, ANXA11, MMS19, TELO2, KRT8, EGFR, CKAP5, TWF2, PARD3, COPB1, OGFR, EHD4, STX18, RBM28, ANK3, EEF1G, BTAF1, TP53, DVL2, ELOC, NRDC, EIF3B, PPIA, CNDP2, RPIA, NUP93, TOE1, TIMM50, GBF1, CNOT3, TRIM28, NFKB1, RRM1, RFC4, PSMD2, EGLN1, CTU2, ABCF1, AP3M1, AP3B1, CALM1, TTC4, KIF4A, GLMN, DDX5, LEMD3, SFXN1, KIF11, TNPO3, MPRIP, TUFM, RIC8A, RAP1A, EPS15, IRAK1, TBCA, RGS11, DLD, TMED8, HCFC1, SPAG1, NAT10, ATP5MG, MTA2, NCK1, TACC3, DUT, ACACB, SNX18, CNN2, REPS1, PCDH7, PAWR, TNPO1, AMPD2, XPO5, RIF1, PHB1, NEK9, KDM1A, UFSP2, CRKL, ELP3, EDC3, CUL1, AIP, BAG2, EEF1A1, RCC1, MYO1B, ATXN10, SATB1, API5, TGM3, CEPT1, MACF1, ESYT1, WNK1, GANAB, RACK1, MSTO1, NUB1, PHF3, ARF4, TECR, SEC13, IDH3G, ASNS, UBE2O, ZYX, TRIP12, CDK5, STT3B, MTCH2, UCK2, MSH2, SF3B6, NUMB, IPO9, FLNA, TPM3, UFD1, RPN2, PUM1, FKBP4, PPIH, ERAL1, STAT1, CDV3, KEAP1, PKP1, PKN2, SF3B3, PRDX3, AIFM1, VCL, FBXO22, NOP58, SRRM2, MYO5B, MCM3, BCCIP, DIDO1, IDE, DNM2, OXSR1, PDS5A, SNRPD1, UPF1, SOAT1, RAB8A, AGK, YIPF5, FUS, XPO7, PPIB, SCD, PFDN5, ABCD3, TPR, NMD3, VPS51, ACOT7, FDPS, NOC2L, BZW2, THOC2, UTRN, MYO6, CPNE3, RRBP1, GSDMA, CLINT1, TSFM, TTC1, PMPCB, OAT, MYO5A, OLA1, TRAF6, OSBP, SMC1A, SAR1A, SNRPD3, RAB3D, PRPS1, SYAP1, HK2, OBI1, GCN1, KRT35, STUB1, XPO1, LMAN2, PRDX6, DHX30, PCBP2, PI4KB, STIM1, PDIA6, TIMM44, DLG1, UBE2N, SSBP1, EIF3A, ITPA, CD81, SLMAP, PYGL, NUMA1, PLCG1, KLC1, ELOB, SCFD1, MTDH, RAI14, ATG3, RTRAF, SNRPA, LMNA, HSPB1, PPP1CA, PGK1, MAP4, IPO4, ENAH, POLR1C, AP2B1, SPCS2, UBXN4, HACD3, EEF1B2, MGST1, FEN1, RAB2A, RAD21, ADRM1, HPF1, KIF7, KRT36, GRB2, CEP55, TXLNA, PTPRF, VPS35, CNNM4, MIA2, TRIP6, CENPE, SND1, SESN2, MCM2, HELLS, STAM, NAMPT, ALG5, PSME3, RAB35, CSDE1, STIP1, IST1, SRPRA, UBA6, NAA10, DDX52, MPP2, ANXA5, AIMP1, GNAI2, RPN1, TMCO1, STAT3, SFPQ, IDI1, PIGS, CALR, TCAF1, NTMT1, RPAP2, TSN, FLOT2, ST7, ARL6IP5, GMPPA, XRN2, NUP62, C1QBP, NME2, SNX9, DCTN2, DIS3, NUP50, FHL1, UMPS, ZPR1, ILKAP, SRP68, PPME1, PCNT, SNX27, NCLN, TTK, EXOC4, CERS6, PSMD8, QSER1, HADHB, CSE1L, CNOT1, ESYT2, TXNRD1, XPOT, MSH6, PCM1, SEPTIN9, UBL5, SCYL1, DCD, AAK1, LARP4, BRAT1, FABP5, PPP1R3A, ASCC2, LRRC1, ASCC3, NAA15, RBM14, GGA2, VTA1, ACTN1, UBA1, OGA, P4HB, SPAG5, RAB1A, IDH3B, NUP85, MAVS, GOPC, ACAT1, GPHN, MTPAP, HGS, FOXK1, U2SURP, HNRNPM, CIP2A, VPS28, UBE4A, CKAP2, DDX47, PCCA, GIT1, RFC5, MYL6, EIF3M, PARK7, ASCC1, CAP1, GPAT4, PHPT1, PPP1R12A, HSPA9, MIF, NUDT21, ATXN2, MT-CO2, HNRNPD, DCTN1, TFRC, KIF2C, PCCB, TBK1, HYOU1, RAB13, RBM25, RAB5C, PSMD6, CRK, DDX1, TPM4, CTBP2, TOMM40, TOM1, HPRT1, VDAC3, COPG1, PSMD1, CCN6, HLA-C, MYH10, GNAS, PRPF31, VRK1, DERL1, NONO, FLNB, PRMT1, NUBP2, CCDC6, SYNE2, ECD, CALD1, KYAT3, VDAC1, DDX6, MYO1D, LSG1, RAB21, SAP18, FXR1, RPP30, SRP14, NDC1, CCAR2, CDC45, RAB5B, STAU1, ECPAS, PCNA, FHOD1, EPB41, UBE3A, NUP43, ACBD3, SET, SIN3A, ARCN1, HNRNPF, TBCB, TFG, RRAS2, HUWE1, ILF2, HNRNPL, RDH11, PPP6R3, CNOT9, SAFB, PABPC4, UFL1, TASOR, FAS, LRCH3, RTN4, PPP6R2, AP1B1, HSD17B10, NCDN, ARF6, CALU, STX12, SF3B1, RABL3, GCC2, SKIC3, ABI2, COPE, AMOT, LYN, IKBKG, POLR2C, GPSM1, CBR1, ZNG1A, ENSA, PTH2, SF3A3, SPTBN1, COMT, NBAS, EEF2, WDR6, CARM1, BCAT1, RAB7A, RHOG, LBR, KIF2A, CISD2, KIF14, DHCR7, UBE2S, PATL1, ACAA1, PHB2, MATR3, SBDS, LIN7C, NPM1, BCR, EBP, GNAI3, SLC30A7, RBBP7, IPO7, FMR1, CDC27, GTF2I, EIF3G, PFDN2, BEND3, NPLOC4, PPP2R1A, CSN3, PDCD11, KIFBP, USP9X, AHSA1, ACOT9, BIRC6, KRT85, TIGAR, UBE2M, DOCK7, KHSRP, RAB6A, BAG4, SMC4, DSC1, CKAP4, COPB2, VDAC2, REL, MCCC2, PANK4, ITPK1, ACACA, MARK3, PARP1, GLOD4, DDX41, RBM4B, PEF1, AHCY, DDOST, HNRNPC, BUB3, SMAP2, MAP1B, ARL3, GNL3, QTRT2, SLK, ISYNA1, AP1G1, TJP2, PURA, PRKDC, STRAP, NUBP1, SRPRB, SUMO1, IPO8, DHFR, LMNB2, IPO5, AUP1, EIF2D, MYH14, ACTB, MXRA7, HMMR, ARPC4, OGT, AKAP1, STRN, SYNC, N4BP1, RIOK1, G6PD, PLEC, RUFY1, DDX24, SCRIB, PRDX4, XRCC5, TKT, NSDHL, MYH9, ARL1, RBBP4, ACSL3, RFC2, ARL2, COPA, CCP110, LSM1, DHX36, CYCS, UBR4, RAB14, TBL2, LUZP1, SACM1L, CEP97, HLA-A, VAPA, CLIC1, ARF5, SKIC2, DDX3X, EIF3L, NXF1, LTV1, DDX20, EIF3F, SUGP2, KIF22, CCT6A, RHOA, BAG3, MRI1, AP2A2, CAPZB, PLK1, PAIP1, ROCK1, CDK9, WDR41, HDAC1, LASP1, MT-CYB, BOLA2, COPS4, ATP6AP2, TRAP1, CAND1, FAF2, DCP1B, AAAS, CDC37, WDCP, EEF1D, HBB, HK1, KTN1, DRG1, HAUS6, POLR2B, PHGDH, ZW10, PABPC1, GFPT1, WBP2, ARPC3, CDC73, ACTC1, AKAP9, HSDL2, PTBP1, SEC63, ACLY, PI4KA, CDC42, LSM12, ADD1, NUP54, BUB1B, WASF2, TMX1, PVR, UBE2I, STT3A, CADM1, TIAL1, G3BP2, STX5, RBM39, C2CD5, EDC4, ACTN4, RFC3, APLP2, ERP29, VRK2, COASY, UCHL5, RPL14, NEMP1, ANXA7, MCMBP, NOP56, ABCF2, SNX2, BCAP31, PDIA3, MCM5, NEDD8, DENR, NUF2, KIF5B, SRPK1, AP3D1, TLN1, LRBA, LIMA1, ANXA6, GGCT, PIP, STIM2, ERBIN, DNM1L, TFB2M, PGAM5, TRAPPC14, COPS8, MCM6, ALDOA, DCPH1, THOP1, KNL1, MEAK7, ATP5PO, WDR26, UBAP2, SEPTIN7, TXLNG, SMARCB1, PSPC1, HOOK1, ELP1, CBL, CBX8, RAD50, HNRNPU, GRWD1, FLNC, MPDZ, CHP1, NSF, RTCB, RO60, UQCRC2, MAIP1, DCUN1D5, ODR4, LARP1, EIF3D, DSG1, CMC2, AP3S1, PSMD4, P4HA1, TSNAX, CENPF, SYNE1, CSK, CEP85, ELAVL1, DDX18, NASP, GIPC1, PSMG1, CSN2, CDK2, PUF60, CHERP, PELO, GHDC, IPO11, HBS1L, LAS1L, GAK, ALDH18A1, RIPK1, PDCD6, TMX3, ERH, HAUS5, ABCF3, TMOD3, EIF3E, RCC2, ACTG1, VBP1, PPP5C, CEP44, HADHA, LIMD1, PGAM1, TFB1M, FKBP8, LMBR1, MEX3A, DFFA, BAZ1B, NME1, DPCD, GSTM3, SMC2, HAX1

Column: JCB_202311137_TableS1.xlsx-All_2_Peptides-Unnamed_6
Genes (1671): SMN1, PCCB, VCP, MAP2K3, LIN7C, KIF13B, NPM1, HPF1, PCDH7, CCDC47, FKBP4, RAB3GAP1, HMOX2, MTA2, CALR, ABCD3, PFN1, CSTB, MAPRE2, RPL19, ALDOA, DCPH1, RPL6, RPS12, LRRC40, EIF2S3, LSM3, SEC63, NTMT1, TUBB6, TP53, HSPA5, PDIA6, SEC24C, SRP9, DCTN2, FXR1, CBX8, RPS13, AHCY, NSF, TOR1AIP1, PHACTR4, GSDMA, HLA-A, VIM, IK, PRPS1, LDHB, MAT2A, KLC1, TXLNG, GSTM3, TRIP13, IGBP1, ERLIN2, MCM7, RRAS2, MXRA7, OTUB1, CANX, OSBPL8, NAV1, RNF214, PPFIA1, PFDN2, DSG2, ITPA, PSMA5, HELLS, FLNC, DIMT1, GSPT1, TMEM33, SNX3, HBB, CHCHD3, BAZ1A, ACTC1, RPL10A, CARM1, SF3A3, NAP1L4, SPAG5, PALS2, SERPINB12, PSAT1, SEC13, IARS1, KRT83, CLINT1, CLTC, CDH2, EDC4, DOCK7, KRT16, CLASP1, TJP2, RPL4, DPCD, TM9SF3, TBL2, FOXK1, LSG1, GTF2I, LASP1, HCFC1, PLK1, FIGNL1, ADO, MAIP1, C8orf33, PCM1, DLST, USP9X, TBC1D4, PFKL, DICER1, RPA1, EIF2B1, ARF4, METTL13, RBM17, FARSB, PPP2R2A, CA2, CSDE1, SLC16A1, TTC4, KRT14, EEF1A1, MSH2, DDX1, UPF1, RAB2A, EIF4E, GANAB, TBK1, SPAG9, PTPN13, LYZ, PLIN3, TCP1, ESYT1, CTU2, FLG2, MSTO1, TSC2, RPS3, PARP1, GART, COL1A1, CYP51A1, NBAS, CYCS, SNRPE, MAVS, POLRMT, HAX1, ATP5MG, AKAP1, STXBP1, EIF5A, ACOT9, UBL5, CSK, NSFL1C, ATP5F1B, KRT1, TRAFD1, TELO2, IQANK1, AP2A2, ELOB, PIK3R4, DCP1B, RCN1, CYFIP2, OGA, AP3B1, COL1A2, IMPDH2, USO1, KPNA6, PRRC2A, DDX17, COPS8, HEATR1, SRI, YWHAZ, SKIC3, EIF4E2, PMPCB, RPA2, DHX9, ARHGEF2, FMR1, AFDN, ERLIN1, CD81, SACM1L, SMARCD2, HNRNPAB, HSPA4L, CDC45, ANP32E, PTBP1, RPS25, EFTUD2, SMIM12, HNRNPC, H4C1, ANP32A, RPS15A, PGRMC1, NOP56, SRSF11, SEC23A, NDUFV1, ATL2, PPP2R5D, SLC39A10, RPL7, EIF2D, RBFOX1, EIF3M, ELOVL5, PSME3, MYL6, RPL36A, PSMD8, MYO1C, ATP5PO, ADD3, PRRC2B, CCNB1, DHX30, MEX3A, KRT9, PATL1, LONP1, GNAS, YBX1, SEC23IP, HNRNPD, RAB8A, CALU, EPS15L1, LARP1, CSNK1A1, PDLIM1, TRMT112, KRT78, COPB2, MMS19, SCRIB, EIF3A, DDX20, COX7A2, RPN2, TPM4, NONO, LMAN2, EEF1D, FAU, TYMS, TOE1, NAT10, PSMA3, BAG3, BAG4, GLO1, KRT36, RTCB, AASDHPPT, EZR, STAT1, PSMG1, SEC31A, TBCB, HSD17B10, DDX3X, FLNA, KPNB1, TARS1, MYH10, GMPS, MYL12A, GPSM1, RAD50, CNOT1, ADSS2, ATG4B, TXLNA, HSD17B4, PPIH, ASCC2, HACD3, PPME1, KCTD12, EIF2B3, PCK2, NUBP2, STT3B, SSBP1, RPL38, SLC12A2, CTBP2, IDH3G, TOM1, MIA2, PRDX6, PCNT, NUP58, DCTPP1, EIF4G3, SMC1A, CDK5, VDAC1, SSB, RAD21, KIF4A, TMPO, MYO6, PRKAB1, PPP2CA, EPS15, C1QBP, AKAP13, GPAT4, HSPA9, OGT, ABCF2, SNRPA, COPS3, MAPRE1, EXOC4, NASP, PPA1, PUF60, RAB7A, SUB1, CSNK2A2, RPL35A, GLMN, KRT17, PSMD11, PRDX3, AK2, UBE2O, MIA3, SASS6, PRKACA, BUB1B, DDB1, PSMB5, ADD1, GNB1, MRPS2, ATG9A, IDI1, KIF5B, KHDRBS1, ILK, IDE, CENPE, MDH2, RPS27, LRRC1, KDM1A, RHOG, SKIC2, TMED8, FBL, PAWR, NUP205, RFC5, PI4KA, TUBGCP2, TACC1, SESN2, UQCRC2, CYP20A1, HSPA8, PAFAH1B2, IMMT, BIRC6, PDCD11, PDIA3, LTV1, DOCK11, SLC25A3, RPS3A, TJP1, EIF2S2, FANCI, TFB2M, DYNC1H1, NUMB, HAUS6, CDC37, BCLAF1, TAGLN2, TMED10, SNRPD3, GDI2, SHMT2, ITGB1, LMBR1, CALD1, PABPC4, QTRT2, EIF4A3, PKP1, WDR26, LIG3, RPS11, PSMD6, NAA10, RPL12, RPS20, DNAJB12, TSLIG3B, SLC25A5, ATG3, AHSA1, FDXR, FDPS, NCSTN, LARP4B, MYO1D, PSMA4, HSPA4, RPS4X, ILKAP, CCT2, MPST, BCR, WDR44, LRRC47, PRDX1, ABCC1, LRPPRC, PRRC2C, C2CD5, COPS2, KIF14, SPCS2, NCLN, ASCC1, FERMT2, ATP6V0D1, CADM1, MRPL38, PGD, BEND3, MAPK1, SLC25A10, PSMC6, DCUN1D5, SEC11A, AP1B1, KRT31, IPO9, COIL, TMOD3, DNM2, PDLIM5, TRMT10C, BOD1L1, NUF2, CNN3, MPP1, CIP2A, TCERG1, GCN1, ODR4, LRCH3, MRPS28, TCAF1, PRMT3, PGK1, NOP58, TALDO1, GNAI3, SAP18, WARS1, CNDP2, METAP1, DDX52, SLC25A1, N4BP1, UCHL5, PSMB6, TMX1, NUP153, TSN, MAP1S, SEC24B, DNAJC7, BRAT1, ERP29, TECR, RPL30, STAU1, XRCC5, KIF22, EIF3K, TMT1B, SLITRK5, RIMOC1, ARF1, FUS, NME2, RBM25, FEN1, DNAJB1, CDC73, SLC25A13, MTCH2, RPL22, PSMD13, PEF1, EIF3D, EIF4B, TTLL12, GLRX3, GTF3C1, SPTBN2, MYG1, CXADR, SH3GLB1, SEC61B, RFC2, PEBP1, MRPS27, GRPEL1, POLA1, CUL4B, KNL1, PPM1G, LMNA, P4HA1, CCT5, RPS6, G3BP1, MYO5B, NUB1, GEMIN8, PRSS1, OTUD4, DDX5, PTPN11, IPO7, RIOK1, YWHAQ, FAR1, SRRM2, SPRR2D, DIS3, GAPDH, AAAS, WASF2, NDRG3, TTC1, MRPL37, ZNF598, RPL27A, PSMC2, NUDC, PCCA, POLR2C, SNX27, YARS1, LRBA, SPTBN1, LUC7L2, UFL1, CLASP2, PUM1, REPS1, HSPD1, MYCBP2, NUP43, MAGEB2, HPRT1, ELOC, ANK3, PSMC5, USP19, RAI14, HNRNPK, SET, RPL31, PRDX5, BRIX1, EEF1G, FLII, ADSL, NUP155, RPL3, RPS17, YWHAE, AGK, CS, ATAD3B, CAT, RPS18, RPL21, HOOK1, RPS7, CCT7, SMC4, HNRNPH2, ARFIP2, SEPTIN9, SFXN1, NACA, RUVBL1, DHX36, DHFR, STX18, ARFGAP2, XPO5, LSM12, PGAM1, UBAP2L, TPR, ALB, DCTN1, CEP44, PIH1D1, UBE2J1, GGA2, GIT1, HBS1L, KRT35, PVR, NCAPH, TUBA1C, NEMP1, MDH1, LEMD3, PDCD5, VRK2, AIP, GOPC, CACYBP, MPDZ, KPNA3, HSD17B12, GAPVD1, RABL3, PITHD1, TPI1, TXN, RAD23B, SNCA, KIAA1671, MARS1, RARS1, HNRNPA1, LBR, DDX6, GIGYF2, KEAP1, SOAT1, MATR3, GNAI2, ASCC3, SPTLC2, SF1, GMPPA, CDKN2A, SLC30A7, CPNE3, KIDINS220, ZC3H15, CLTA, MTHFD1, NDUFA10, ZNF326, G6PD, TARS2, DHX15, GEMIN4, KRTAP13-1, HNRNPH1, CSE1L, CHTF18, SYNE2, UCK2, USP47, FBXO22, ACTG1, ABCC4, NUP93, UBA1, STUB1, ABI2, TP53BP1, RPS9, TRIM37, PPP1CA, OGFR, UBLCP1, SERBP1, CEP55, PCNA, TSNAX, HNRNPA0, JPT2, PSMD2, TRAF6, NUP54, TEX264, ITPK1, STX12, UMPS, TIMM50, DHX40, PDCD6, DIAPH1, SLC25A6, RPL23, ATP1A1, RPS19, TMX3, ERCC6L, ADAR, CKAP2, TFG, ABCF3, KRT18, RBM14, APRT, AFG3L2, DDX24, TSFM, RPL18A, ATXN2, RBM15, SEC14L1, PICALM, ERBIN, NPEPPS, ACOT7, DLD, ANKS1A, CLPX, DSG1, PFN2, RPL10, CYFIP1, CBR1, RPL35, COPB1, SBDS, ZYX, ILF3, EEF2, ALDH1A2, SRPK1, SHROOM4, PRPF40A, GNA11, FLOT2, APLP2, EIF5B, MGST1, RPL37, MAP1B, USP24, TUBGCP3, RACK1, RABGGTB, STRN, EIF4H, ACACA, RRM2, RPS24, CYB5R3, TSLIG3A, TLN1, NDUFV2, MSH6, NCAPD2, P4HB, AMOT, DHCR7, DBN1, PDCD6IP, USP5, PARD6G, GNL3, RRBP1, PKN2, PRKAR2A, DLAT, SNRPB, SRGAP2, HSPB1, ACTR2, IPO11, RPS2, MCM6, MACF1, NUDT21, UFSP2, GNG8, SH3GL1, GFPT1, GPHN, H1-2, SNU13, MCM5, PREP, RPS8, RPL14, ARG1, TMCO1, ARL3, ANXA7, PTMA, ALDH1B1, CSTA, ACBD3, EEF1B2, EPRS1, SEPTIN2, RCC2, AP3S1, PABPC1, DERL1, PHPT1, CDC42, ANKLE2, KPNA2, CDK1, RUVBL2, RPAP2, COASY, ATP1B1, RPL8, PRDX2, RAB3D, NEK9, THOP1, TRIP12, STOML2, CDC27, BCAR1, RHEB, UBE2D2, GSTP1, SNRPF, RPL17, PSMC3, UBAP2, TUFM, BYSL, ACTN1, SHTN1, APOBEC3C, RAE1, SPDL1, PSMA7, SCAF11, CRK, SMC2, APIP, RARS2, NFKB1, ACP1, DDX21, CLCC1, ACSL3, TK1, BAG2, NUBP1, GCC2, ATP5F1C, CCP110, EBP, NPLOC4, EMD, COPA, PLEKHA5, IPO5, AARSD1, H2AC6, MAPK1IP1L, RP2, NDUFA9, SEC22B, CHAC2, CDK9, HSPA1A, NSDHL, HRNR, LPCAT1, GAK, FHL1, UPF3B, HK2, NAE1, RFC4, SYNCRIP, AP3M1, ANXA5, FKBP8, EGFR, KRTAP11-1, HSP90AB1, AKAP9, VBP1, RELA, USP14, SSR3, UBE2L3, GOLGA3, RAN, ACLY, MAGED2, U2SURP, TRIM33, SIN3A, RAB21, KIF20A, KIFBP, DHRS7B, VPS37B, FABP5, KDELR1, HSPBP1, CLTB, DDOST, ZC3HAV1L, MCM2, EIF3F, OAT, NCK1, STAM, ZFYVE16, AP3D1, PELO, KHSRP, TMEM263, RANBP1, RIPK1, LRRFIP1, VPS35, DNM1L, CAPN1, PPP6R3, GHDC, RAP2C, RHOA, SPTAN1, MRPL16, ANAPC7, HM13, NCKAP1, NUP210, PPIB, CCT6A, ELAVL1, MARCKSL1, TRIP6, HNRNPF, MYO5A, PGRMC2, EGLN1, ANKHD1, C2CD2L, CALM1, CNOT9, COPG1, COPE, NCAPD3, PANK4, PSMA1, RETSAT, KIF11, RPL27, DSC1, PSMB1, TUBB2A, YIPF5, EMC2, NUP133, ATP6AP2, POR, RPL26, GALK1, ANP32B, VTA1, DTYMK, EPB41, HLA-C, STT3A, PRDX4, MCCC1, KIF7, SFPQ, PLEC, CCDC50, PPP1R12A, TMEM97, RPS23, USP28, XRN2, AUP1, ATXN2L, TIGAR, XRCC6, PDS5A, SF3B1, SYAP1, UBE3A, USP7, LDHA, PPP6R2, TTK, SNRPA1, ELAC2, AP1G1, TBC1D15, DUT, POLR1C, HADHB, PRPF8, KRT85, STIM2, UQCRC1, DBNL, STAG2, HDAC1, HTATSF1, SEC24A, NENF, MCM4, NDUFS3, SNAP29, GIPC1, CORO1C, HARS1, AIMP1, ANXA11, HNRNPL, TFB1M, EIF3G, RAB11A, GRWD1, KRT8, PTRH2, RPL23A, EIF5, DNAJC11, ATXN10, GOT2, TUBB, CTPS1, ECPAS, HDLBP, UBXN4, CNN2, STXBP3, ARHGDIA, SEPTIN11, SNX2, PAFAH1B3, CAPZA2, VPS28, LMNB2, CAP1, PFAS, AKAP12, SLC1A5, PHB2, RO60, CCDC6, ACAT1, RPS5, SURF4, PSMD14, STRAP, HUWE1, XPO1, RIF1, NDUFS1, ENAH, DYNC1LI1, PHGDH, ZPR1, IDH2, LMNB1, PRKDC, OXSR1, PPP3CA, ABCF1, PSPC1, RDX, PTGS2, RPRD1A, MARK3, DIDO1, ANXA2, VAPA, BCCIP, GTF3C5, SRP14, NAA30, RAB3GAP2, UBE4A, LYPLAL1, OSBP, LIMD1, HSP90AA1, NSUN2, LLGL1, YWHAG, RAB1B, UBR4, SNRPD2, OLA1, DCD, MAGED1, PAICS, PRPF6, KRT77, SAMHD1, RFC3, HECTD1, RPS21, ZNG1A, PDHA1, CLIC1, FUBP1, PCBP2, FNDC3A, SNX6, RAB13, EEF1E1, MPP2, CKMT1A, MTPAP, NEDD8, LARP4, PIP, RAC1, SNAP23, OSBPL3, YTHDF3, TWF2, SAR1A, AK1, RPSA, CKAP5, ARL6IP5, BLVRA, ARGLU1, MTDH, PARK7, NAMPT, TOMM22, PRMT5, RNH1, AARS1, ACACB, LAS1L, RPLP0, ENSA, UBE2N, ARL2, ACTR1A, UBE2M, NTPCR, CAST, GBF1, PSMD1, BAIAP2, TNPO3, DDX47, RTRAF, PTPRF, NME1, VDAC3, LARS1, SLC39A6, HYOU1, TACC3, ARFGAP1, GOLGA2, KRT80, GSR, DDX41, PCBP1, BSG, RANBP3, ENO1, AP2B1, IARS2, CBL, PPP5C, PI4KB, PPP6C, SAFB, NXF1, RBMX, TMEM43, CFL1, NUCLEOLIN, AMPD2, COPS4, HSPH1, SLMAP, ADRM1, ATP2A2, SEPTIN7, EIF4G1, PFDN5, TIMM44, OSBPL9, CAPZA1, BCAP31, RBM28, MPRIP, LYN, SLC27A4, ATP6V1H, RPL13A, SEC61A1, HSPE1, SRPRA, SPTLC1, SND1, RAB14, PRPSAP2, HGS, WDR41, STIP1, SMC3, CEP85, QARS1, SUGT1, GCLM, RBBP4, KRT10, GARS1, RPTOR, MCMBP, NAP1L1, JUP, HNRNPA2B1, NOC2L, XPOT, KARS1, TASOR, ELP1, IKBKG, RNF2, ATP2B1, RUFY1, VRK1, SMAP2, UBE2S, NUP98, CCT4, NUP107, TIPRL, STAT3, HAUS5, DDX39B, SRM, CEP97, HSP90B1, TOMM40, PYCR2, ZC3HAV1, EIF2S1, EIF4G2, IRAK1, SYNE1, RPS26, STK26, DENR, OSBPL11, HK1, H2BC3, KRT2, EIF3L, IMPDH1, NUP50, CRKL, RAB1A, SCD, MAP2K1, HIP1R, RDH11, ANXA6, USP15, UTRN, RPS29, GSN, PYCR3, ATP2B4, CCT8, RRM1, PGAM5, EIF4A1, MRI1, KIF2A, SCFD1, PSMD3, PSMC4, NMD3, HADHA, CTNND1, CAPN2, NAPG, CUL1, GSK3A, MIF, SUMO1, EIF3I, SLC5A6, UBE2V1, SUGP2, PSMC1, DST, WDR6, ARL1, RANGAP1, PTPMT1, HSD17B11, CDV3, CAD, FLNB, RPS6KA3, HNRNPU, GPS1, RPN1, CENPF, RPL9, QSER1, CNNM4, CISD2, KRT82, GEMIN5, PDE4DIP, DPM1, BCAT1, ISYNA1, IQGAP1, ACTN4, KCTD5, ATAD3A, DNAJC9, RPL32, NUP88, MYO1B, PPP2R1A, WDCP, LRSAM1, SNRNP200, FAF2, DNAJA1, IPO8, PHF3, RPS16, OBI1, EHD4, GPI, ANKRD17, NUMA1, KIF2C, CDKAL1, RBM39, SATB1, RALA, RTN4, SLC3A2, RPP30, DNAJC1, DNAAF5, CCT3, DSTN, SMARCA5, MYL6B, RPL18, PRPF31, PAIP1, DNAJA2, UNC45A, ST13, ATP1B3, HMMR, NRDC, COPG2, NUP188, RPL24, OTOF, TXNRD1, DARS1, CDK2, FYN, VCL, MT-CO2, PRMT1, TKT, NUP214, TMEM165, ARPC3, SF3B3, PGM3, SNX18, NUFIP2, DDRGK1, ILF2, CCAR2, DFFA, CEP170, STIM1, PSMF1, FHOD1, MTHFD1L, CERS6, GGCT, IST1, DNMT1, TSG101, PYGL, PTPN1, SSR4, ZW10, CNOT12, IPO4, CNOT3, GTPBP4, PLS3, WBP2, SNX9, DLGAP5, RPS10, PLCG1, ETF1, API5, CEP350, ATP5F1A, RBM4B, HNRNPM, PHB1, POLR2B, FXR2, BZW2, TARDBP, SCAMP3, RAB6A, GOLGB1, SMPD4, LAP3, FASN, MYBBP1A, PSMA6, CAPRIN1, MARCKS, ASNS, PRPF4, PIGS, GRB2, ROCK1, TMEM214, RCC1, UBE2I, RIC8A, CLPTM1L, EIF3E, AHNAK, YTHDF2, KPRP, EIF3B, PKM, ATIC, QNG1, SMARCC1, PARD3, CIAPIN1, CHP1, PDHB, UBA6, TPM3, FAM120A, IGF2BP1, TXNDC5, NDC1, RPL37A, BOLA2, EDC3, DNAJB6, EML4, G3BP2, TUBG1, EIF3C, IRS4, TRAP1, MEAK7, SARS1, MCM3, UBP1, RPL13, TNPO1, RPS14, COMT, ECD, SRP68, MRPS11, RAB5C, ALDH18A1, TFRC, CAND1, CDK4, RAP1A, SEC23B, IGF2BP3, DVL2, CHORDC1, COXFA4, REL, RAB35, TGM3, ALG5, BAIAP2L2, NDUFS2, PSMD7, KTN1, ELP3, IDH3B, WNK1, PPAT, TBCA, RPL28, RPL34, EPB41L2, ST7, PACSIN2, XPO7, KYAT3, PPP1CC, UFD1, PSMD10, EIF2AK2, RACGAP1, PSMD12, SNRPD1, BAZ1B, TRIM28, COQ8A, RAB5B, ERH, ERAL1, NUP62, AIMP2, RPL15, BUB3, SCYL1, TAB1, MAP2K2, RPLP2, THOC2, SERPINH1, NCDN, NECTIN2, ACTB, MOV10, H3C1, RIOK2, NKRF, FARSA, HSDL2, CAPZB, SUCLA2, DDX18, VPS51, USP10, SKP1, AIFM1, ARFGAP3, FUBP3, NCAPG, AAK1, GTPBP1, CPSF2, PC, LUZP1, CTNNA1, MCCC2, PURA, SMARCB1, SEC16A, NUP85, LIMA1, RBBP7, CARS1, NUDT1, FLG, LCLAT1, DRG1, ARPC4, SRPRB, CHERP, GLOD4, YTHDC2, S100A8, MAD2L1, CKB, KRT5, CTTN, YWHAB, PCMT1, CKAP4, GNPDA1, SPART, LSM1, PUS1, SPC25, SCARB1, TAF1A, PRKCD, NAA15, PPIA, RPS27A, VARS1, DSP, TIAL1, NUP160, CTNNB1, MYH9, PSMD4, KRT33B, ARF6, ARCN1, RANBP2, RPL7A, ARF5, DLG1, MAP1A, STX5, PA2G4, PTDSS1, RPL11, CEPT1, KPNA1, SOD1, RPS28, LRRC59, MYH14, ESYT2, SF3B6, MAP4, EPB41L3, VDAC2, TXNDC17, NARS1, SLC25A11, RPIA, NOTCH2, HEATR3, RPL5, SLK, PRKAG1
